Source: Rummagene, which extracts columns of genes from supplementary tables. Genes are given as human symbols even where the study used another organism, and not in the table's order.

Genes (5): BTG1, CAV1, CEBPA, FUS, PBX2
Column: 1471-2105-10-61.nxml--Symbol
Caption: and, then of enhanced quantile (on normalised log ratio), should avoid this possibility. Table **3**  Test statistic ranks of the 10 true positive genes obtained after glog, lowess, combination of glog and lowess, combination of lowess and enhanced quantile, union and intersection gene listsPBX2BTG1DLEU2CEBPAFUSCAV1

Paper: PMC2680204
